Source: Rummagene, which extracts columns of genes from supplementary tables. Genes are given as human symbols even where the study used another organism, and not in the table's order.

Genes (7): FADD TNFRSF1A TNFRSF1B TRADD TRAF1 TRAF2 TRAF3
Column: ol-14-05-5114.nxml--Gene
Caption: reveals several disease-associated polymporphisms in virtually all of the receptor-proximal elements of TNF signaling (**Table II**)  Number of disease-associated SNPs of the main receptor-proximal elements of the TNF signaling pathwayTNFR1TNFR2TRADDFADDTRAF1TRAF2TRAF3

Genes (8): FADD RALBP1 TNFRSF1A TNFRSF1B TRADD TRAF1 TRAF2 TRAF3
Column: ol-14-05-5114.nxml--Ensembl_ID

Paper: PMC5656035
